Paper: PMC4869911
Gene lists read by software from the paper's tables and supplementary files (Rummagene). Names were converted to human gene symbols, whatever the organism studied; row order is not kept.

Column: elife-12469-supp1.xlsx-A-Ensembl_identifier
Caption: a set of 1256 VIPs from the low-throughput virology literature (Materials and methods and **Supplementary file 1A**)  (A) Table with VIPs. Interactions are described in the third column. For example, 19386720-EBV-dsDNA means that the article with PUBMED ID 19386720 describes an interaction between a mammalian host protein and an Epstein-Barr Virus EBV protein. The dsDNA label is for the fact that EBV is a double-stranded DNA virus (we use ssRNA for single–stranded RNA viruses, ssRNART for single-stranded RNA retroviruses, dsDNA for double-stranded viruses, dsDNART for double-stranded DNA retroviruses and ssDNA for single-stranded DNA viruses). If the interaction in the example was with EBV’s RNA, we would have 19386720-rna-EBV-dsDNA instead of 19386720-EBV-dsDNA. If the interaction was with EBV’s DNA, we would have 19386720-dna-EBV-dsDNA. (B) Table with the mammalian orthologous CDS information. The table contains the synteny information as well as the mammals-wide rates dN and dS for each of the 9,861 orthologs included in the analysis. (C) Table with GO categories with more than 50 VIPs. The table includes the information about the 162 GO biological processes with 50 or more VIPs. (D) Table with the 241 VIPs annotated as immune based on GO annotations. (E) Table with the human polymorphism and divergence information for the McDonald-Kreitman test. (F) Table with pN and pS in great apes. (G) Table with results of the forward simulations for the asymptotic MK test. The brackets give the 95% confidence intervals for the predicted α. Advantageous s is the selection coefficient of advantageous mutations. Deleterious s is the selection coefficient of deleterious mutations. (H) Excess of adaptation in human in highly expressed VIPs and non-VIPs at the RNA or protein levels, VIPs and non-VIPs with a high number of protein-protein interactions. (I) Table with mammalian orthologs and evidence of adaptation. The table provides all the 9,861 orthologs with best reciprocal hits (Material and methods), The first column is Ensembl Gene ID, the second column is BUSTED P-value, and the other columns are BS-REL estimated proportions of selected codons in all the 44 branches tested. Note that the proportions of selected codons are set to zero for those branches where there is no good synteny information (Materials and methods). (J) Table with Genbank identifiers for the 84 mammals ANPEP alignment.DOI: http://dx.doi.org/10.7554/eLife.12469.014
Genes (1234): KIF5B, ABI1, CDK6, GTF2A1, THBS1, PCDH1, PCNX4, CX3CR1, MYB, CINP, TP53BP2, GTF2F2, SNRNP200, CDC34, CD207, RASAL2, KHSRP, GAB1, CCT5, VAMP3, TNKS, CPSF4, CLDN9, PDPK1, PDLIM2, LAMP3, POU2F3, TP63, CAPRIN1, AGGF1, SORBS2, STAT3, ARAP1, DDIT3, BCAP31, ANXA2, FAP, HDAC6, IRF3, STING1, ETS2, PLP1, PIK3R1, CLDN1, SLC30A1, CDC6, HNRNPUL1, DHX15, TLR4, SIPA1L1, EBNA1BP2, SDC4, TBK1, ITGA2, SPINT2, ID1, ITGB8, GNAO1, PDIA3, LGALS3, MAP3K1, SDC1, CDC37, ITGB3, CXADR, PPARGC1A, YWHAQ, HAVCR2, TSC22D3, CHMP4B, CREBBP, PDCD4, BICD1, PCNA, FBXO3, CPD, HMGB2, PLS3, GABPA, DYNLL1, SNW1, PPARG, TLR2, SMU1, TFAP2A, IPO7, CCNH, YWHAE, NFIB, TLR3, PKN2, LGALS1, ORC4, HMG20A, CDKN1B, POMP, SUMO1, SUPT5H, CIRSR, PSMC1, SLX4, FANCD2, CPSF6, CSTF2, MMP1, DROSHA, KPNA4, NLRX1, DDX24, RRM1, COPS4, SENP3, TXLNA, SLC20A2, DNAJA3, COPS3, ECHS1, DICER1, CDC40, EPHB1, PC, DERL1, TNIK, APPBP2, GTF2H3, CREM, NCOA2, SNRNP70, CRKL, NAP1L1, EDEM1, FEZ1, PDGFRB, EPHA5, NFIX, F11R, RABAC1, CD247, SRSF7, HCFC2, PPIC, F7, GZMB, PTPN3, STAT6, MAP3K11, HSPG2, CBX5, EIF3M, TUFM, CCDC88C, TRAF3, LNX1, PKM, HDAC5, NCOA6, HEXIM1, ATP6V1H, NCOA7, SMAD1, ACAP2, RFX1, VDAC3, ITK, HDAC2, HDAC4, TNKS2, PTBP2, CAV2, RNF216, ILF3, GOLGA2, VDR, RMDN3, ALDOB, FLVCR1, FOXM1, SETD7, TNC, HDAC3, MNAT1, RAD18, ETF1, DDX3X, PLCG2, RBP4, VAV1, FBL, PIAS1, EFNB3, PSMD2, BCL2L1, NUP42, PTGS2, HSPA9, NCOA3, SRC, KIF2C, ACE2, CUL1, CD1D, AP2M1, PSMB4, MX1, EZR, PTPN2, CLOCK, REL, HINFP, RPS10, TBX3, UBE3A, FBP2, SRSF4, BCL2L2-PABPN1, FOXO3, SMAD2, TAF12, TAOK3, ARF1, PSMA7, LTAP1, TGFBR1, NFAT5, MARCO, PHB1, PRLR, RPN1, DDB2, RIGI, TIA1, FKBP5, MRE11, ANP32A, MCM2, DCUN1D4, ORC2, KIF22, PARP4, LYN, AHR, STAT1, CHD6, SLC3A2, EPHA4, PSMB2, FHL2, CUL3, VPS35, RPS27, ADAR, BCL11B, MDM2, PTPN6, TJP1, WWP1, CCND2, HNRNPK, PRMT5, CHEK1, TTC7B, SRPK2, SDCBP, LMAN1, TNPO1, PLXNC1, CITED1, KPNB1, TGFBR3, S100A8, SHB, SAMHD1, SNRPA, CDC42, ODC1, ETV4, HDAC9, STAU2, ALCAM, INA, USF1, ARHGEF6, PPM1D, RBL2, NEDD9, SYTL1, RBM3, SF3B2, KPNA3, ANKRD50, CCR7, RPA1, NUP62, IRS1, UBTF, CDH1, SLC1A4, GPS2, EPHB2, EIF1, CASP3, MAGI2, NEURL4, GARS1, NPC1, MOV10, CALD1, ZC3HAV1, RCHY1, CD36, NME2, WRN, WWTR1, MFGE8, PLAGL1, SLC19A2, GSTP1, ACOT8, FBP1, GATA3, PYM1, LDLR, SERPINB1, RPS6, PLSCR1, TBX2, TGFB1I1, CLU, KEAP1, E2F1, PACS1, KBTBD4, HLTF, VCP, COPS5, COPS2, IRF9, USP10, SNAP29, PLSCR4, CCL19, PPIH, PSME3, DRC4, SMC2, ELK1, RIMS2, GSS, HIVEP2, CFLAR, PHF13, SRF, RPL6, DEK, EIF2B3, APC, ATG5, EIF4A2, HNRNPU, PPP2R1A, RFC1, CSNK1A1, DUSP6, ATF7, DNAJC10, CD86, PCSK5, MAML1, SNF8, CD63, KIF20A, IPO4, NFATC1, PPP1R15A, MCM4, MAPK8IP1, NUP153, CDK5, FKBP1A, DNAJB11, HMGB1, DAG1, XPO5, TAX1BP1, MSH6, ITCH, ANP32B, RASA2, DNMT3A, C3, PPIE, VPS39, GTF2H1, PHKB, EZH2, MCRS1, NFKBIB, TRAF1, MCM5, SNX9, PSMB10, BANF1, PSMB5, RPL24, WDR48, FGD4, GLUL, SIRT1, DNAJA1, NEFM, GSK3A, ATP6V1G1, PTPN11, EEF1A1, ACTC1, CAPN1, NFIA, EPHA2, SRSF9, EIF5A, RUVBL2, EREG, PPP1CA, ETS1, SLAMF1, SSRP1, RAD21, STK38, SENP1, GTF2E2, MAGI1, NDRG1, NUP54, EIF4E, AHCYL1, XRN1, RNGTT, PIK3CB, SPHK1, SCARF1, SUPT6H, CHD4, RPS6KA3, SNRPF, ZNF395, TSPOAP1, PSIP1, MYBL2, PPP2R2A, RAD23A, GTF2E1, KLF9, UNG, SQSTM1, TAF2, ING4, PIN1, C1R, KHDRBS1, SEC61A1, YWHAB, G3BP2, XRCC5, NMT1, RPS16, PYCARD, RPS3, DUT, BTK, PDCD6IP, NBN, EIF5B, NPC1L1, DDX1, AIFM2, TRAF6, B2M, CCNT1, PMS2, NOTCH3, IVNS1ABP, PDGFRA, SCARB2, SEC24C, VBP1, BUB1B, EIF4A1, HNF1A, CDC27, TERF2IP, IFI35, MAST1, EIF4G1, TCF7L2, RCOR1, EFNB2, LCP1, SART3, GALNT3, AP1M1, TARDBP, MDM4, GADD45GIP1, PRKCE, SMPD1, SUMO2, PIK3C3, RILPL2, ALB, NR6A1, CEBPG, RARB, RAB7A, RASA1, RPS8, AKIP1, EIF4B, CPEB1, PSMB6, CHD1, SETDB2, SALL2, CDK16, ENC1, HARS2, ERBB2, NGFR, RAB11A, UBQLN1, RNF10, MAGI3, RACK1, DDX6, RDX, EPRS1, SENP2, POLR2A, NOP56, TYRO3, PDIA4, TAX1BP3, STIP1, BCL6, XRCC6, UBE2E1, CCNE2, SND1, MRPS23, TAB1, NLRP3, SMARCC1, NR1H3, AIMP1, CTCF, ERLIN1, SHC1, STRN, ITGA4, POLR2J, SNRPE, IARS1, PPP6C, LTBR, IKZF1, TBL1XR1, RUFY3, ITGB1, SLC25A5, CASK, FOXO1, CCR10, GAPDH, BMAL1, PROX1, STMN1, PA2G4, SON, BAX, UBE2L6, EIF3H, PSMA4, HTATIP2, CRTC3, UBE2I, CDK13, ZER1, EPHB4, PPIA, FBXL20, HNRNPM, SEC13, APOA2, ZEB1, MBTPS1, ENDOG, IKBKB, TPST2, ITGB4, IQGAP1, AKAP9, AIFM1, USF2, CTSS, PRKAR2A, AP2A1, CALM2, FHL1, BMX, AP1B1, HPN, HSPA8, LCK, CD2BP2, ABT1, RAB11FIP4, RAD1, SLC1A5, PARD3, IRF1, PRKCH, E2F5, MAX, SMUG1, PRKRA, VLDLR, FOS, VCPIP1, PAF1, BAD, GEMIN2, DYRK1A, CDK4, PRP4K, C1QBP, EXT1, POU2AF1, SLC35F2, SPPL2A, MAG, TFAP2C, MAP3K5, MED26, HNRNPA2B1, LATS1, APOH, EIF3D, PLCG1, POU4F2, KCNH3, CD9, EIF4ENIF1, ATP6V0C, ITSN1, CARM1, SET, IDE, MOB1A, ADAM10, PATZ1, RBL1, GEMIN5, ASF1A, PAK2, CSF1R, EPS8, MCM3, MAPKAPK3, ATM, MVP, PLG, SUMO3, BUB3, CANX, TNIP1, NKRF, WEE1, TDG, CCDC86, AICDA, PSMC3, COPB2, E2F3, ZCRB1, CDKN1A, ADARB1, MAPK1, SMARCB1, FOXK1, MTA2, RNF125, KAT5, SAP30, DYRK1B, DYNLT1, NFKB2, OSBP, GFAP, LMBRD1, NEDD4, RANBP9, MACROH2A1, HDAC1, DDX20, TP53, MORC3, LRPPRC, S100A10, BCLAF1, RAF1, AIP, MAPK12, RPSA, SCYL2, HIPK2, SMARCE1, EEF2, BANP, HTATSF1, PRPF4, VAPA, CTNNB1, GBF1, GRN, KLC4, CNBP, CSTA, TARBP2, SUB1, IRF5, KCNK3, NUMA1, LYZ, HNRNPC, TANK, ZCCHC17, CDK5RAP3, PLS1, SETD1A, RB1, RPS6KA1, AOC1, MEF2D, ERP29, MECP2, NFATC2, KRT18, CSF1, ANXA1, ARF4, PPIL2, VIM, PPP6R3, CREB1, G3BP1, DDX56, CHUK, TRAF5, HACD3, SMARCA4, FEN1, ABCA1, IFIT1, VAPB, BARD1, TOPBP1, E2F4, TAB2, FHL3, HNRNPA1, POU2F1, RAD52, ITGAL, TPD52, TFDP2, MEIS2, UBQLN4, ATG3, BCKDK, IL1RAP, DOCK5, MDFI, CUL5, ITGAV, TSN, CD28, TBP, RAB27A, COPA, KDR, ACTB, HSPA5, OCLN, FGB, ERCC2, NUP214, RAE1, FBXL2, STAT2, ZAP70, ATP1A1, MAPK3, PTX3, CTDP1, HEY1, PI4KA, ZNF282, PRMT1, HIVEP3, PRMT6, F9, VCL, SRSF5, CCT3, LPO, PRKCA, DCLRE1C, IRAK2, RAD51, MPO, PARP1, BTRC, MAPRE3, VRK2, SRRM2, SCARB1, TLN1, ASF1B, YWHAZ, XRCC1, UBR5, ABCE1, MAVS, ELOC, TSC2, RUNX1, FKBP4, MED8, HSPD1, CDK2, IRF2, SATB1, SRP72, GSK3B, NCOA1, HAX1, GTF2F1, RPS5, EPX, ANXA5, PAX5, NRP1, NR2C2, LMNB1, HIF1A, FYTTD1, TXNDC11, PPIG, E2F6, NUP98, UBE2N, DDX54, CST3, EIF2A, CIDEB, NXF1, NMT2, TRIM23, TSFM, DCTN3, SSB, SKP2, ZBTB43, SRI, CUL4A, CCNB1, PSMC6, DDX42, RBX1, KIF13A, PDK2, PTPN23, LAMP2, ITGB6, SLC31A1, SDC3, BMI1, DDB1, TAL1, DOCK2, CUL2, ST14, ECSIT, VAC14, EIF3E, SUZ12, EEF1G, GABPB1, NDRG2, ITSN2, SERPINF1, CSNK2A1, TSC1, A2M, GRB2, GNB5, ITGB5, MED25, CASP9, SERPING1, NONO, MTDH, DNAJB6, EGR1, PEBP1, EP300, RANBP2, RPP14, ZNF148, TFRC, EIF2AK4, BNIP3L, SUV39H1, JPH4, ANXA6, TRADD, PAK3, ERCC3, CCNE1, KPNA6, PPIB, TNPO3, APOB, DAB2, SPPL3, TMED7, TERF1, TBC1D20, SRSF3, CCR6, NR1H4, DNMT3B, DNAJB13, RIPK2, PFDN5, PIAS2, SNX17, NUCKS1, AHSA1, GNB2, EPHA7, E4F1, CSTB, NCK1, PSMC5, SYNCRIP, M6PR, HSPBP1, SERPINC1, AMOTL1, NFYB, XPR1, GOT1, EED, DZIP3, PHKA2, PPM1A, BECN1, HSPA4, CD44, EWSR1, AFF4, PML, SNRPD1, GPR15, AURKB, RBBP8, RFX3, ATRIP, RSF1, MOB4, SMAD4, TSG101, CXCR2, CEP55, DHX36, OPTN, CPSF3, PSMD4, TOMM40, NR1I2, LARP7, HCFC1, TMPRSS13, PFDN2, RCN2, NRBP1, PLK1, LAMB3, RPS13, NCBP1, RCN1, FN1, COP1, PSMA3, SPDEF, GOPC, PCMT1, GOLGA1, TM4SF1, EIF2AK3, DSG2, CCNA2, SRSF1, CUL7, KPNA1, FANCI, CRTC2, UXT, TCF4, USP7, TGS1, BRD4, TAB3, RPS19, CAD, ZBTB17, ARHGAP35, TMPRSS2, TYK2, WWP2, LMNA, RAB5A, MYCN, IGF2BP1, MLH1, CSK, PLP2, DYNLT3, FTL, RBPJ, TMF1, TOP1, EDC3, CDC20, TIRAP, RTRAF, FGG, CBL, PPP3CC, MAP2K4, NFIL3, NFX1, CD200R1, CXCL8, MSN, CFP, AIMP2, EHD4, SRSF6, KLF10, DAPK3, MSR1, ZEB2, KARS1, TMEM140, C9, MAST2, CCR8, UBP1, ANPEP, RPS14, SKP1, JUN, TIMELESS, PDLIM4, RBM12B, UBN1, SFTPD, PTPN13, ACBD3, DDX11, EFEMP1, MSH2, PPP2CA, FLVCR2, SLC20A1, HTR2A, FCGR2A, TRIM25, EIF3L, DARS1, CASP8, CYLD, F10, NMI, FHOD1, ATP6V1E1, KDM1A, DDX21, MCL1, ZNF639, CCNT2, RNF4, CDC25A, ATRX, BNIP3, CEP85, JDP2, SIGLEC1, ORC1, SLC10A1, EIF2AK2, ADA, ESR1, NR2C1, CALM1, BAG2, TRIM33, SIAH1, IFIH1, DNAJC14, ATP1B1, ATF4, RTN1, ERAP1, HNRNPH1, PHB2, MSH3, SDC2, TCERG1, STAU1, MED23, FBLN1, GALNT1, RNF20, BRD3, SAP18, MAD2L2, LEF1, NT5C, MAP2K7, TADA3, MYD88, CEBPZ, MATR3, RPA2, ELAVL1, USP15, TNFAIP3, CIITA, CDK1, CAND1, PARN, LCP2, LAMP1, RPL17, PRKCQ, RARA, RPS3A, PALS1, NUP205, SPRY1, GTF2B, ANKRD17, TJP2, CTBP2, GLRX, TXNRD1, HNRNPAB, RACGAP1, ITGA3, DNMT1, VDAC1, NOLC1, FUBP1, USP20, KIF3A, FYN, AXL, DDX47, TGM2, SNAPIN, ITGB2, EGR3, YWHAG, NLRC5, PLAT, RPS23, BAG3, GLMN, NR3C1, RPL18A, ABL1, PRDX1, CCND3, RCC1, SAE1, CEL, DES, ATF3, SMARCA2, EP400, MPDZ, LTF, CLSPN, ATP6V0D1, AMBP, MKRN1, CASP2, HCLS1, FBXW7, PYGO2, SIN3B, CHD3, MED21, IL1B, SETDB1, HSP90AB1, REST, TAF11, FDPS, RIPK1, RPL12, CCR3, CDKN2B, EPOR, GLI1, NFKBIA, TFDP1, NBR1, EIF3A, DBNL, WAPL, NRF1

Column: elife-12469-supp1.xlsx-A-HGNC_symbol
Genes (1254): GSTP1, TNPO1, DROSHA, MAGI3, DDX20, SETD7, FBP2, EIF4A1, STING1, MCL1, NOLC1, HEY1, VDAC3, SMAD2, ITGA4, CLEC5A, SND1, RARA, KLF9, ANKRD50, NLRC5, PFDN5, SPRY1, NEFM, VPS35, DDX21, E2F4, SUPT5H, PLCG2, NLRX1, RCC1, HSF1, SRC, KHSRP, RAB5A, GLUL, ANXA1, PHB1, RTRAF, CCNE2, RBP4, TFAP2C, LCK, ZEB1, DEK, KIF13A, HNF1B, HNRNPH1, TYRO3, KHDRBS1, TBL1XR1, PLXNC1, FOXM1, ELAVL1, ERBB2, NFATC1, PPP1R15A, CHD4, SHB, ECSIT, F11R, SPPL3, ANP32A, RCOR1, CASP8, RPL12, ANPEP, MYCN, YWHAQ, EIF2AK4, SRSF1, VIM, FCGR2A, TNPO3, CD200R1, IRF9, EHD4, GLMN, MCRS1, YWHAB, HNRNPK, SLAMF1, CASP2, CPEB1, APC, E2F5, GEMIN5, ITSN2, OSBP, RB1, SNF8, SLC3A2, TSC22D3, NXF1, VBP1, CNBP, BCLAF1, RNF4, HSPBP1, UBE2L6, SRSF4, MPDZ, RPS3, RUNX1, AICDA, ITSN1, CHD3, BAG2, DDX3X, BCL11B, PLS3, STAT1, ACAP2, SNRPE, YWHAZ, HAX1, EPHA7, HSPA9, VAC14, RAF1, FOXO1, MAPK3, DDIT3, TFRC, PTGS2, MED25, AURKB, DSG2, SPDEF, EIF4H, CD2BP2, GEMIN2, IGF2BP1, RCN1, RAB27A, DDX54, SUMO2, MAPKAPK3, WWTR1, MAG, EXT1, SLC1A4, PACS1, CAD, KAT5, ENDOG, YWHAE, PPM1D, TGFBR3, ERCC3, DDX11, RAD51, TBK1, FBLN1, KIF22, TAB3, MAST1, IL1B, SRF, COPA, CDC42, ENC1, ATP6V0C, XRCC1, USP15, TIA1, PCNX4, CCNH, TXNDC11, BNIP3, IDE, EIF2B3, MX1, AKIP1, PLS1, ID1, CEP85, CD44, NFX1, HNRNPUL1, SLC1A5, NFKBIA, MAP2K4, HEXIM1, TAP1, LYN, GBF1, TPD52, SDC3, PLG, CDC34, SUB1, HSPA4, UBR5, CCND2, PPM1A, SPINT2, DHX36, CDC27, CSTB, PI4KA, LMNA, TSN, TRAF5, ATM, SRSF5, SENP3, TAX1BP3, MATR3, HCLS1, PIK3R1, SRSF9, TCERG1, RPS6KA1, CFP, TARDBP, GNAO1, EED, GPS2, SPHK1, HNRNPU, CLDN9, NBR1, TP53BP2, SALL2, SRI, APOH, PFDN2, ADAM10, APOA2, HNRNPM, ECHS1, GTF2B, WRN, S100A10, FGD4, EIF4G1, ABL1, MDFI, RIMS2, AHR, UBQLN1, MAPKAPK2, TLR4, SUPT6H, NFATC2, CDK5RAP3, CDKN2B, RPS8, NFIX, CDC20, COPS4, SERPINC1, TRIM23, USF2, ODC1, TAB1, JUN, RPS14, DGAT1, VAMP3, SUMO3, PTPN11, IFI35, PPIG, PTPN23, EPHA2, SET, PTX3, DYRK1A, PYGO2, TRIM33, CCR6, RNF125, PRKCH, TAX1BP1, COPB2, LAMP1, NUMA1, DNAJA3, UBE3A, SETD1A, LTBR, CCR8, BAD, RAD23A, FBP1, TSG101, SMU1, CCNE1, BMI1, RBBP8, USP7, RAD21, CIRSR, CRTC2, ORC2, PCDH1, DICER1, CBX5, COPS5, CDKN1A, EEF2, SDCBP, DAB2, PALS1, KARS1, DCUN1D4, FBXW7, DOCK2, ARHGEF6, RPS6KA3, NAP1L1, TTC7B, PML, COPS3, EGR3, SMARCE1, PRKCE, PRMT1, CSK, ALB, PTPN2, FYTTD1, NPC1L1, TLR2, RABAC1, C1R, SCARF1, HDAC1, MOV10, MSH2, DARS1, NLRP3, LMNB1, TUFM, GLRX, PDLIM4, PPP6C, ATP6V0D1, NEDD9, CREM, MAGI1, SUMO1, CSNK1A1, PPIB, CANX, SNAP29, MCM3, DNAJA1, SLC35F2, TARBP2, ERP29, ZCRB1, CLOCK, ITGA2, XPR1, PDIA3, NOTCH3, SRSF3, ITGAL, HTR2A, RILPL2, BCL2L2-PABPN1, NT5C, ITGB6, ALDOB, RPS16, POU2F3, CSTA, BRD3, MTDH, EGR1, SNRPF, ATF4, PIK3CB, GSK3B, RPL24, KCNK3, NCK1, ETF1, RFX3, PSME3, PSMD4, PSMA3, GRB2, UBE2I, PDCD4, WEE1, HDAC2, SPPL2A, CDC6, HIVEP2, RRM1, RACK1, PDPK1, RPL18A, PYM1, AIFM1, HMGB2, LMAN1, STAT2, BTK, PARP1, CDC40, BUB1B, SIAH1, IL1RAP, ZAP70, MSH3, EP400, NCOA7, MOB1A, CIDEB, MDM2, ARF1, ORC4, EFNB3, GFAP, ZNF639, CASK, S100A8, PROX1, LGALS3, PSMB6, PSMC6, FANCD2, SEC61A1, EIF3L, ETV4, ACTC1, BMAL1, CTSS, MTA2, CTCF, KLC4, EPX, PPP2CA, CALD1, PCNA, PLSCR4, MED8, SAP18, FYN, RBPJ, PDIA4, PIAS2, SRSF7, AGGF1, CLU, NUP98, EIF3M, LYZ, TBX3, NUP205, HTATSF1, FOXK1, TGFB1I1, CBL, CTDP1, HIF1A, FDPS, PPP6R3, EPRS1, DNAJB6, EPHB1, PTBP2, KBTBD4, SRSF6, MECP2, NR2C2, ADA, ABI1, FHL1, SRPK2, C3, SRP72, TXNRD1, PC, TRAF1, RBL2, DUT, POLR2A, RAB11FIP4, TFAP2A, IPO7, MAPK12, PPARGC1A, KPNA3, PIK3C3, ZNF148, GTF2F1, NMI, DUSP6, MDM4, E2F3, PRPF4, RPS3A, HNRNPA1, GTF2A1, HCFC2, RPN1, SRRM2, ABCA1, SLC10A1, RACGAP1, PTPN3, IRF1, LTAP1, DCAF1, RPP14, PHF13, PSMA7, XRN1, DDB1, GTF2E1, KDR, SMARCA4, CAPN1, NMT2, VRK2, TJP1, ERCC2, ITGAV, SENP1, SAE1, PSMB4, FOS, CRTC3, EIF4ENIF1, CASP3, PIAS1, NFKB2, STK38, PARD3, EP300, REST, CEP55, NFIL3, CXCL8, BAG6, SORBS2, TFDP1, TSFM, HARS2, MCM4, TBC1D20, USP20, EIF2A, IRF3, EPHA4, LRPPRC, CDK16, GTF2E2, FN1, NR1H4, VDR, MOB4, CPD, ZNF395, ESR1, DES, PSMD2, PIN1, TNFAIP3, ANXA2, NFAT5, BCAP31, SYTL1, ANP32B, MED23, BCL6, CLSPN, MBTPS1, VLDLR, EFNB2, CDC25A, HDAC9, SCARB1, MAPK1, HSPA5, CSTF2, GPR15, KPNA2, GRN, PSMC3, CTBP2, RASAL2, RAD52, AIP, EIF5B, GOLGA1, XRCC6, TMF1, MAPRE3, DNAJC14, TAL1, SDC2, SDC1, ELK1, CUL3, GSK3A, MAD2L2, ATF7, CD1D, MORC3, B2M, APOB, TBP, CEL, TDG, ATG3, CITED1, CCNB1, A2M, KCNH3, GALNT1, GTF2H3, HINFP, JDP2, AXL, DYNLT3, CX3CR1, TCF7L2, SNRPA, PRKAR2A, NBN, GABPB1, CCR10, ACBD3, DHX15, RBM3, HTATIP2, MAP3K11, MRE11, GOLGA2, EBNA1BP2, TSPOAP1, EPOR, SERPINF1, MAST2, ARAP1, CCNT2, USF1, AKAP9, VDAC1, HDAC6, CAV2, MKRN1, BRD4, NR1I2, MAGI2, RFC1, TIRAP, EPHA5, CXADR, UBN1, MMP1, UBE2E1, ITGA3, ITGB8, POU2AF1, CREBBP, PPIE, NUP153, EDEM1, RIPK2, MEIS2, DYNLL1, KIF5B, HSPG2, C1QBP, PAK2, EIF4E, SHC1, PSMA4, BANF1, AMOTL1, RPS6, PARP4, GTF2F2, SERPING1, LAMB3, SCYL2, FBXL20, SNRNP200, ERLIN1, PSMB5, POLR2J, LATS1, ADAR, G3BP2, BTRC, HSP90AB1, ZEB2, HDAC3, TNKS2, TGS1, COP1, EPHB2, ILF3, RBL1, PPIH, EPS8, ORC1, PDGFRB, ITK, MRPS23, PDK2, CCDC88C, PATZ1, NR1H3, SLC31A1, SETDB1, NUP54, EIF2AK3, MYBL2, CCT5, DDB2, CALM2, DYRK1B, PRMT6, HYAL2, NRBP1, RNF216, CCND3, PARN, PPIC, BARD1, VAV1, IPO4, PRKCQ, STRN, NCBP1, ST14, DOCK5, TSC1, NCOA3, SMAD4, SMARCB1, FHL2, CARM1, CUL7, FTL, GTF2H5, PPP2R1A, TRADD, SNX17, HIPK2, KDM1A, NMT1, GSS, MLH1, TNIP1, DNAJC10, VAPB, DYNLT1, E2F6, IRF2, VCP, PPP3CC, ELOC, PLAT, ABCE1, DRC4, EEF1G, CD28, CDK6, CDK2, E4F1, CAND1, PPP1CA, DDX56, LEF1, TP63, EIF1, USP10, NONO, PSMB10, CD247, TMEM140, JPH4, HNRNPA2B1, BNIP3L, RPS10, CDH1, CEBPZ, KEAP1, MCM5, KLF10, MACROH2A1, CDK4, NR2C1, CD63, ATP6V1G1, HMGB1, SCARB2, HAVCR2, RTN1, FKBP4, SENP2, GNB5, ALCAM, PLP1, SF3B2, TRAF6, STAT6, EIF3A, NEURL4, PHB2, TJP2, HNRNPAB, NDRG2, MCM2, BANP, POMP, RMDN3, GADD45GIP1, E2F1, ACE2, SKP1, ATG5, NKRF, LNX1, NRF1, ANXA5, GOT1, ITGB4, NUP42, SMUG1, CHEK1, SFTPD, SMC2, BAG3, UBE2N, FLVCR2, PSMC1, TNIK, IQGAP1, TRAF3, MPO, TERF1, SQSTM1, EIF4B, CUL4A, LGALS1, RUFY3, CHMP4B, NCOA2, STAU2, NFYB, CHUK, CUL1, HLTF, CPSF4, PSIP1, MFGE8, NOP56, RSF1, ERAP1, MAPK8IP1, CCNT1, SLC20A1, MRPS18B, RPS5, F10, RNF10, ZMYND11, DDX42, CEBPG, MAP2K7, ZBTB17, BAX, RPS19, ATRX, SAMHD1, LCP1, RANBP9, EIF3H, TAF12, ING4, SMURF2, CFLAR, PTPN13, INA, FGB, RNGTT, PTPN6, AP2A1, SMARCC1, ACTB, MAML1, EIF4A2, BECN1, CCR3, ZBTB43, TFDP2, RAB11A, F7, LAMP3, NME1-NME2, NFIB, GTF2H1, FEN1, NRP1, EZH2, CIITA, DCLRE1C, MEF2D, RAD18, LARP7, HMG20A, FKBP1A, KIF2C, RDX, CHD6, CALM1, NUP214, IFIT1, FAP, CDC37, PPP2R2A, TLR3, TANK, CCNA2, FHOD1, ASF1B, RCHY1, ANXA6, SMAD1, AP2M1, LAMP2, TP53, KRT18, CSNK2A1, PRMT5, CHD1, CDK5, UBP1, DNMT1, ASF1A, AHSA1, CXCR2, TGM2, MSH6, FHL3, SDC4, FLVCR1, HDAC4, RBM12B, SNW1, SNAPIN, IKBKB, GABPA, DAG1, MAP3K5, CDK1, RASA1, TNC, CCT3, TOP1, IRF5, PRKCA, TAF11, RAD1, PPARG, RUVBL2, MED21, AHCYL1, ETS1, PRKRA, PKM, CST3, SLC30A1, EIF5A, BCL2L1, TMPRSS2, FBL, ARHGAP35, RNF20, SUZ12, UNG, DHX58, GATA3, AIMP2, POU2F1, NUP62, PRP4K, EWSR1, PDCD6IP, RFX1, HDAC5, NDRG1, PLK1, RIPK1, RANBP2, PYCARD, SLC19A2, SAP30, TOMM40, SETDB2, DERL1, SNX9, TOPBP1, SART3, SYNCRIP, GAB1, NCOA6, ADARB1, CUL5, AIFM2, MVP, ZC3HAV1, PLSCR1, FBXL2, CAPRIN1, THBS1, KPNA6, PDLIM2, STIP1, SKP2, LPO, VPS39, HNF1A, CD9, CDK13, AP1M1, NFIA, MED26, RPSA, BMX, RPL17, SIN3B, FUBP1, HPN, CINP, G3BP1, XPO5, TXLNA, EPHB4, PAX5, TAB2, IRS1, MNAT1, ATP1B1, TMPRSS13, GALNT3, HSPA8, WDR48, CTNNB1, SLC25A5, C9, BCKDK, AP1B1, CSF1R, DAPK3, RPL6, TERF2IP, GLI1, PAF1, ABT1, KPNA4, IKZF1, PLP2, STAU1, F9, ARF4, KIF20A, NPC1, ITGB3, GZMB, KPNA1, RPA1, PPIA, WWP2, CNP, MYD88, HIVEP3, OCLN, TBX2, DNAJB11, CUL2, NEDD4, SSRP1, SEC24C, FOXO3, PAK3, LCP2, CREB1, RASA2, ITGB5, TMED7, CD86, IRAK2, HSPD1, IARS1, DNMT3B, MARCO, CSNK2B, EIF3D, M6PR, TCF4, TPST2, PSMB8, SIPA1L1, CCDC86, FGG, ABCF1, EFEMP1, SIRT1, STAT3, UBTF, RPS27, TAOK3, DNAJB13, CDKN1B, ITGB2, PMS2, PRLR, TAF2, FKBP5, MSR1, EDC3, LDLR, SEC13, DDX24, VAPA, RPS25, FANCI, NGFR, CCR7, SLX4, PLAGL1, CCL19, PSMB2, DDX6, ATRIP, XRCC5, CD207, DBNL, POU4F2, NR3C1, EIF2AK2, NFKBIB, PSMC5, RBX1, ATF3, ITCH, RARB, ZER1, TIMELESS, REL, FEZ1, PDGFRA, APPBP2, HCFC1, ATP1A1, LMBRD1, DZIP3, VCL, DCTN3, AIMP1, MYB, ATP6V1E1, EZR, YWHAG, TM4SF1, CYLD, TRIM25, WAPL, UXT, DNMT3A, GAPDH, ITGB1, DDX1, HNRNPC, NR6A1, SNRNP70, ZNF282, KPNB1, MSN, GNB2, SLC20A2, FBXO3, PCMT1, ZCCHC17, SMARCA2, SNRPD1, ACOT8, SATB1, SSB, KIF3A, BUB3, SIGLEC1, PHKA2, CRKL, ANKRD17, DDX47, MAX, PHKB, CPSF3, MAVS, IVNS1ABP, NCOA1, NUCKS1, IFIH1, RPS13, LTF, WWP1, RIGI, HACD3, TADA3, CD36, VCPIP1, SMPD1, SON, COPS2, FCGR1A, TSC2, PKN2, TGFBR1, CPSF6, UBQLN4, PA2G4, SERPINB1, RCN2, MAP3K1, GOPC, PLCG1, TNKS, BICD1, EEF1A1, TYK2, OPTN, EREG, ATP6V1H, PEBP1, AFF4, EIF3E, PRDX1, CLDN1, CASP9, SUV39H1, RAB7A, PPIL2, TLN1, RPA2, ETS2, RAE1, AMBP, CSF1, RPS23, STMN1, PCSK5

Column: elife-12469-supp1.xlsx-D-Ensembl_Identifier
Genes (237): SERPINC1, CDKN1A, ZAP70, ZEB1, TSC2, VDAC1, SUV39H1, FOXO3, PPARG, ITK, ADA, LPO, BCL11B, CD247, NFKBIA, TBK1, ADAM10, IRF9, C9, HIF1A, NBN, ZNF148, TGFBR3, RPS19, ITGB6, TNIP1, CCR10, NLRX1, VAV1, MAVS, PIK3R1, CDC42, APC, LYZ, CEBPG, CCND3, CSF1, RIPK2, BAX, HDAC9, FKBP4, PMS2, SERPINF1, CCR6, CCR7, DCLRE1C, IRAK2, FKBP5, TAL1, HDAC4, IL1B, ADARB1, FN1, PML, CST3, ANXA1, F7, PTX3, ACE2, S100A8, PLCG2, STAT6, TLR3, ATP6V1H, PRDX1, APOA2, MLH1, CASP3, BCL6, DBNL, DNAJA3, ITGA4, XRCC5, SERPING1, STAT3, AMBP, ETS1, MARCO, LCP2, IKZF1, CTSS, RAB27A, RPS14, AP2A1, RPL24, IRF1, FKBP1A, ZC3HAV1, SAMHD1, RFC1, GLMN, GZMB, CD86, CD200R1, NCOA6, IFI35, SLAMF1, KDR, AICDA, ERAP1, CRKL, MKRN1, LTBR, TLR2, EGR1, FYN, SIGLEC1, DHX15, IL1RAP, C3, IKBKB, IFIT1, FCGR2A, CIITA, CDC6, UNG, ADAR, C1R, MSH3, EPX, CHUK, STING1, MSN, FLVCR1, NLRP3, LTF, TIRAP, LCK, NCK1, THBS1, RBP4, SHB, BECN1, CCR8, TGFBR1, RARA, SQSTM1, B2M, PLCG1, MSH2, CCL19, PARP4, POMP, FOS, TP53, CASP8, RUNX1, PRKCA, PARP1, CLU, KLF10, CXCL8, POU2AF1, NMI, ECSIT, SFTPD, RB1, NLRC5, BAD, BNIP3, ERBB2, MPO, RPA1, ITGB2, PRLR, NFKB2, TGM2, NFX1, IRF3, CXCR2, RFX1, ITGAL, BNIP3L, F11R, NDRG1, PRKCQ, ITGA2, HAVCR2, MX1, MSR1, PTGS2, MYD88, HDAC5, A2M, C1QBP, YWHAZ, SATB1, ALCAM, TRAF3, TLR4, EREG, CD44, XRCC6, RNF125, BTK, BCAP31, CTNNB1, AP2M1, SMAD1, TRAF6, TNFAIP3, ITCH, ITGB1, AIMP1, GATA3, CDK6, MSH6, IRF5, BMI1, UBE2N, PATZ1, HCLS1, TBX2, EIF2AK2, PAX5, CCR3, TYK2, NUP62, TAB3, CD1D, CX3CR1, NFIL3, TPD52, DOCK2, TFRC, VDAC3, PRKRA, CD28, HSPD1, CD207, IFIH1, PSMB10, ERCC2, RIGI, MAPK1, JUN, CFP

Column: elife-12469-supp1.xlsx-D-HGNC_symbol
Genes (241): STAT6, IFI35, TNFAIP3, CCR3, GZMB, TLR3, NMI, PAX5, FCGR2A, CD200R1, FOS, DHX58, EGR1, CIITA, NLRP3, LPO, TLR4, DCLRE1C, PARP1, IFIH1, PRLR, ITGB6, ATP6V1H, YWHAZ, ZAP70, HAVCR2, MSH2, TNIP1, FLVCR1, CEBPG, CLU, BMI1, PATZ1, TBK1, CST3, NFKBIA, UNG, NBN, CHUK, FKBP4, ITCH, FKBP1A, NDRG1, TGFBR1, TSC2, XRCC6, IRF3, TLR2, NLRC5, ZNF148, ERCC2, CASP8, C9, TAL1, CXCR2, CFP, PTX3, FCGR1A, ADAM10, CCR8, STING1, RAB27A, RPS14, APOA2, IFIT1, ABCF1, POU2AF1, F11R, AICDA, TAP1, MYD88, BCL11B, DNAJA3, EREG, VDAC3, PRKRA, SQSTM1, TPD52, ZEB1, LCP2, IL1RAP, ECSIT, PRKCQ, GATA3, DHX15, EIF2AK2, CD247, CCL19, NFKB2, CCND3, CRKL, NFX1, CCR6, AP2M1, PTGS2, NLRX1, MARCO, CD44, RB1, IRF5, LCK, BECN1, KDR, PRDX1, PLCG1, ERBB2, HIF1A, LTBR, DOCK2, BTK, BCL6, ANXA1, HDAC9, SERPINC1, C3, BAX, TGFBR3, TRAF3, ALCAM, NUP62, ITGA4, SHB, ITGB1, ITGAL, BNIP3L, IKZF1, RUNX1, ETS1, CDC6, ACE2, PLCG2, TP53, PIK3R1, CD1D, TYK2, ITGA2, C1R, RPL24, CCR10, SMAD1, MSH6, CD207, FYN, CCR7, FN1, XRCC5, CASP3, HSPD1, TIRAP, HCLS1, PRKCA, MAVS, RARA, HDAC5, AIMP1, CXCL8, RPS19, KLF10, IKBKB, CX3CR1, ADA, SERPING1, SLAMF1, RPA1, F7, SAMHD1, ITK, ZC3HAV1, RFX1, IRF9, VAV1, MSN, STAT3, GLMN, AP2A1, TAB3, RIPK2, CD28, EPX, PMS2, MAPK1, PML, THBS1, MSH3, TFRC, TGM2, S100A8, CD86, ITGB2, POMP, FKBP5, CSF1, MX1, SIGLEC1, MLH1, PARP4, RIGI, TRAF6, B2M, CDKN1A, CDC42, TBX2, PPARG, C1QBP, JUN, MSR1, CDK6, CTSS, APC, FOXO3, SERPINF1, ADAR, CTNNB1, SFTPD, RFC1, BNIP3, NCOA6, LTF, RBP4, IRF1, A2M, IL1B, LYZ, ADARB1, DBNL, VDAC1, HDAC4, MPO, MKRN1, RNF125, SUV39H1, IRAK2, SATB1, PSMB10, ERAP1, BCAP31, BAD, NFIL3, AMBP, UBE2N, NCK1
